Gene lists read by software from the paper's tables and supplementary files (Rummagene). Names were converted to human gene symbols, whatever the organism studied; row order is not kept.

Genes (46): AGO3, AKAP12, APEH, ASAP1, ASXL3, BRCA2, C19orf44, CCNB1IP1, DNAJC7, DYSF, ELK3, GABRB1, HLA-A, IKBKE, INPP4B, INTS5, KCNK16, KDM3B, KMT2B, LMO7, LRCH2, MAGED1, MAPK7, NFATC3, OR5C1, PPP4R3A, PPT2, PRKD2, PRPF38B, RPAP1, SALL3, SCN5A, SETD5, SGSM1, SLC35F5, SLC8B1, SPAG17, TENM1, TOP3A, TRPC4AP, U2SURP, XRCC5, ZNF418, ZNF471, ZNF77, ZPLD1
Column: sciadv.abi6180.nxml--Unnamed_3
Caption: (WGCNA) (34) to access three sets of gene lists: set 1 contained protein-altering DNMs (**Table 1**)  List of all protein-altering DNMs identified in the present study.VUS, the variant with uncertain significance. NA, not availableASXL3HLA-APRPF38BSLC35F5C19orf44ZNF77APEHBRCA2CCNB1IP1GABRB1KCNK16SGSM1SPAG17MAGED1KDM3BMAPK7AGO3U2SURPSETD5TOP3AZNF418IKBKEINPP4BASAP1DYSFELK3LMO7SCN5ATRPC4APTENM1INTS5RPAP1NFATC3PPT2PPP4R3ADNAJC7ZPLD1PRKD2KMT2BZNF471SLC8B1XRCC5OR5C1AKAP12SALL3LRCH2

Paper: PMC8754407
